Source: Rummagene, which extracts columns of genes from supplementary tables. Genes are given as human symbols even where the study used another organism, and not in the table's order.

Genes (16): BACH2, BCL6, IRF4, IRF8, MTA3, PAX5, POU2AF1, PRDM1, REL, RELA, RELB, SPIB, STAT3, STAT5A, STAT5B, XBP1
Column: JIR2015-747645.pdf-10-Gene

Genes (37): ARHGEF18, ARID5B, BCL6, BLNK, CD27, CD44, CD58, CD83, CHD1, CXCR5, HDAC9, ICAM1, IFI30, IL1B, IRF4, KCNN4, LHFPL2, LRRC32, LTA, NCF4, NFKB2, NFKBIE, PALM2AKAP2, POU2AF1, PTK2B, PTPN22, RNF115, SH2B2, SLAMF1, SNN, TCFL5, TMSB4X, TMT1A, TNFAIP2, TNFSF9, TRD, UBE2J1
Column: 747645.f1.pdf-0-Gene_Symbol
Caption: Table S1: Genes differentially expressed upon CD40 triggering

Genes (36): ALDH5A1, BCL2, BCL2A1, BIK, CAPG, CCL3, CCR7, CD44, CFLAR, DDIT4, DUSP2, GADD45B, ID1, ID3, IL1B, JCHAIN, JUNB, LAPTM5, LITAF, LYN, MAPKAPK2, MEF2C, MYB, NFKBIA, PLEK, PLXNC1, PTP4A2, RGS1, SIK1, SMAD7, SRGN, STAT1, SYNGR2, TCF3, TNF, TRD
Column: 747645.f1.pdf-1-TAP1
Caption: Table S1: Genes differentially expressed upon CD40 triggering

Genes (10): CXCR5, GPR183, IFI30, IRF5, LTA, NFKB2, STAT5A, TNFAIP3, TRAF1, TRIB2
Column: 747645.f1.pdf-2-CXCR5
Caption: Table S1: Genes differentially expressed upon CD40 triggering

Paper: PMC4491573
